Gene lists read by software from the paper's tables and supplementary files (Rummagene). Names were converted to human gene symbols, whatever the organism studied; row order is not kept.

Genes (11): AQP5, CEACAM5, CLDN18, COL17A1, FXYD3, GJB3, MSLN, MUCL3, PSCA, TMPRSS4, VSIG2
Column: 41598_2025_Article_517.nxml-Table_1-Potential_target

Paper: PMC12084321
